Paper: PMC6554040
Source: Rummagene, which extracts columns of genes from supplementary tables. Genes are given as human symbols even where the study used another organism, and not in the table's order.

Column: v1.xml-Table_2-Gene
Genes (6): AGBL1, COL8A2, LOXHD1, SLC4A11, TCF4, ZEB1
